Paper: PMC10337174
Source: Rummagene, which extracts columns of genes from supplementary tables. Genes are given as human symbols even where the study used another organism, and not in the table's order.

Column: 12890_2023_Article_2550.pdf-5-Diagnostic
Genes (4): MYH8, PIEZO2, MYH3, TPM2
